Gene lists read by software from the paper's tables and supplementary files (Rummagene). Names were converted to human gene symbols, whatever the organism studied; row order is not kept.

Genes (13): ASAH1 GALC GAA GLB1 SGSH ARSB CTNS GLA GBA1 SUMF1 GNPTAB LAMP2 MCOLN1
Column: jcm-09-02596.nxml--Genetic_Defect

Paper: PMC7463786
